Paper: PMC10009947
Gene lists read by software from the paper's tables and supplementary files (Rummagene). Names were converted to human gene symbols, whatever the organism studied; row order is not kept.

Column: 12964_2023_1068_MOESM2_ESM.docx-1-Antibody
Caption: characterize the effect of BCSCs on cancer progression, BCSCs enriched by mammosphere culture [19, **2**]  Additional file 1: Table S1. Sequences of shRNAs, and primers for cloning, ChIP assays, and qRT-PCR analysis. Table S2. List of antibodies used in western blot, immunohistochemistry and chromatin immunoprecipitation assay
Genes (15): CXCR1, VIM, CXCR2, ICAM1, FN1, CXCL8, TJP1, JUP, TCF4, RB1, CXCL12, CCND1, OCLN, MMP2, MIF

Column: 12964_2023_1068_MOESM3_ESM.pdf-5-CSFβ
Caption: Additional file 2: Fig. S1. BCSC secretome confers tamoxifen resistance. (A) The schematic of BCSC conditioned medium and RNA-sequencing. (B) T47D cells were cultured in CM derived from ALDEFLUOR assay sorted BCSCs or differentiated cancer cells and treated with a graded concentration of tamoxifen for 5 days. Cell viability was determined by MTT assay. (C-D) MCF-7 (C) or T47D (D) cells were cultured in CM derived from the respective mammosphere-enriched BCSCs or parental cells and treated with a graded concentration of doxorubicin, docetaxel or 5-FU for 5 days. Cell viability was determined by MTT assay. All experiments were repeated at least three times. Results are shown as mean ± S.D. *P<0.05; **P<0.01; ***P<0.001; ns, not significant (Two-way ANOVA test). Fig. S2. BCSC secretome confers metastasis. (A) In vitro wound-healing assay MCF-7 and SUM159 cells cultured with CM from parental cells or BCSCs. Scale bar: 300 μm. (B) Transwell migration and invasion assay of MDA-MB-231 cells cultured with CM from parental cells or BCSCs. Scale bar: 300 μm. (C) H&E staining of lung metastasis derived from MDA-MB-231 cells cultured with CM from parental cells or BCSCs. Scale bar: 300 μm. (C) GO analysis of genes enriched in MDA-MB-231 cells cultured with BCSC Cm compared to that with control CM. (D) H&E staining of lung sections derived from tail vein injected MDA-MB-231 cells cultured with control CM or BCSC CM. Scale bar: 300 μm. All experiments were repeated at least three times. Results are shown as mean ± S.D. *P<0.05; **P<0.01; ***P<0.001; ns, not significant (Unpaired two-tailed Student’s t-test). Fig. S3. BCSC-derived IL8 drives tamoxifen resistance. (A) Densitometric analysis of the protein array of factors present in CM derived from mammosphere-enriched BCSCs or parental MCF-7 cells. (B) qRT-PCR quantification of IL8 mRNA levels in matched mammosphere-enriched BCSCs and parental MCF-7 or T47D cells. (C) ELISA quantification of secreted IL8 protein levels in CM from paired ALDEFLUOR assay sorted BCSCs or differentiated cancer cells derived from T47D cells. (D) Immunoblot showing CXCR1 and CXCR2 protein levels in matched mammosphere-enriched BCSCs and parental MCF-7 or T47D cells. (E) ALDEFLUOR assay of MCF-7 and T47D cells cultured with CM from BCSCs or parental cells. (F) MCF-7 or T47D cells were cultured with the CM derived from respective parental cells or mammosphere-enriched BCSCs in the presence or absence of 1 μg/ml IL8 neutralizing antibody and treated with a graded concentration of tamoxifen for 5 days. Cell viability was determined by MTT assay. (G) Immunoblot showing the IL8 protein levels in MCF-7 cells transfected with IL8 shRNA or vector. (H) MCF-7 cells were cultured with CM derived from parental cells or mammosphere-enriched shCONT-BCSCs or shIL8-BCSCs. (I) MCF-7 or T47D cells were cultured with the CM derived from respective parental cells or mammosphere-enriched BCSCs in the presence or absence of 100 nM AKT inhibitor IV (AIIV).  [...]
Genes (11): CXCL8, IL27, IL17A, IL25, IL6, IL16, IL18, IL21, IL10, IL13, ICAM1
